Paper: PMC12580332
Gene lists read by software from the paper's tables and supplementary files (Rummagene). Names were converted to human gene symbols, whatever the organism studied; row order is not kept.

Column: fimmu-16-1642757.nxml-Table_1-Gene_symbol
Genes (8): DSTN CD2AP CYFIP1 ABI2 TLN1 MYL6 RPN1 IQGAP1
